Paper: PMC10339093
Gene lists read by software from the paper's tables and supplementary files (Rummagene). Names were converted to human gene symbols, whatever the organism studied; row order is not kept.

Column: JCMM-27-1975-s001.docx-0-Gene_Symbol
Caption: the IC50 of scutellarin in U251 cells was found to be 338.4 μM (Figure **S3A,B**)  Appendix S1: Supporting Information  Click here for additional data file
Genes (33): NEUROD6 PIMREG SLC22A8 HOXA6 E2F8 HOXD11 HOXA1 NDC80 AURKB MELK EN1 DLGAP5 HOXD10 BIRC5 ADAMDEC1 HOXC10 HOXA5 IGF2BP3 POTEF TOP2A HOXA3 NKX2-5 KLK3 PBK RRM2 MYBL2 UBE2C HOXA10 SHOX2 KIF20A TROAP GSC HOXD9

Column: JCMM-27-1975-s001.docx-0-Gene_Symbol_1
Caption: the IC50 of scutellarin in U251 cells was found to be 338.4 μM (Figure **S3A,B**)  Appendix S1: Supporting Information  Click here for additional data file
Genes (47): CHI3L1 HOXA13 OTP H2AC18 H2BC9 HOXB9 HOXC8 HOXC13 FOXD3 H2AC19 HOXA7 HOXC11 HOXD4 HP GATA4 MMP9 HOXC6 HOXA4 BARHL1 NKX3-2 HOXC5 HAND2 HOXB4 HOXB3 MNX1 HOXD13 HOXA2 SCNN1B HOXD8 HOXB2 HOXA9 COL3A1 HOXA11 DPEP1 HOXB6 IDO1 MEOX2 HOXC9 LTF PRAME H3C8 POSTN CA3 HOXB7 PITX1 SAA1 EVX2

Column: JCMM-27-1975-s001.docx-0-Gene_Symbol_2
Caption: the IC50 of scutellarin in U251 cells was found to be 338.4 μM (Figure **S3A,B**)  Appendix S1: Supporting Information  Click here for additional data file
Genes (37): STOML3 ADGRG7 ORM1 TFAP2B CXCL13 TMEM270 SAA2 MS4A6E PITX2 SIX6 PRAC2 SAA2-SAA4 TLX1 CAPN6 FOXA2 H3C7 CCL18 PLA2G2A PI3 TBX5 ELSPBP1 HOXB5 IGF2BP1 MMP13 FGFBP2 C6orf15 DEFA3 MMP8 HOXB13 SEPTIN14 LBX1 GUCA2A MAGEC2 PRDM13 C5orf46 HOXB8 CAMP
